Paper: PMC11117143
Source: Rummagene, which extracts columns of genes from supplementary tables. Genes are given as human symbols even where the study used another organism, and not in the table's order.

Column: fvets-11-1375329.nxml-Table_2-Gene1
Genes (9): FGF23, CYP27B1, XPR1, RPL19, MAPK1, B2M, MAPK3, RPS9, CYP24A1
